Paper: PMC5090865 (part 1 of 3)
Source: Rummagene, which extracts columns of genes from supplementary tables. Genes are given as human symbols even where the study used another organism, and not in the table's order.

Column: srep36325-s2.xls-table_s1-Unnamed_2
Caption: Supplementary Dataset 1
Genes (109): FECH TPO MAPK8 TNF SCN5A TYR SHBG HIF1A TYMP HTR1A GLA RXRA SCN1A MPO VDR AKT1 AR ADCY2 AGTR1 DRD4 PPARA SCNN1A DBH INSR HTR2C GAA KCNE2 CACNA1H CA2 EGFR PLAT RGS2 CACNA2D1 UBC CDA ITGA2B ABCC8 CALM1 KCNH2 CRABP1 MTHFR ALOX12B CYP2E1 IL6 FLT3 PTH TSPO PAH BCR KCNJ2 CYP3A4 CYP27B1 ACE MMP9 SLC12A3 MAOA UQCRC2 TLR7 GYS1 ATP1A4 CACNA1F PTGS2 CYP2B6 CACNA1G GABRG2 HTR2A PRL AGT SERPINE1 LPL IL1B HP LRP2 CACNA1A POMC CFTR HBA1 RHO ITPA GABRA2 KCNQ2 SREBF1 ESR1 AQP2 GP9 DDC FGFR1 GPI ABCC2 HBA2 SCN1B CYSLTR2 ALB CACNA1S SLC12A1 KCNQ1 APP DRD3 COMT RYR1 CYP2C19 SLC6A4 HPRT1 ATP1A2 PPARG F2 HTR2B POLG HTR3A

Column: srep36325-s2.xls-table_s1-Unnamed_3
Caption: Supplementary Dataset 1
Genes (143): CACNA1C DPYD PTGS2 JAK2 TNF KCNA5 UBC GNRHR CYP2E1 FKBP1A PRKCG UQCRC2 CALM2 LRP2 PTGS1 APOE CALM1 HTR2B CACNA1G ITGA2B TP53 CYP2B6 KCNH2 PPARG HRAS CACNA1F KCNQ3 CACNA1D AGTR1 REN FBP1 CTSD CACNA1A SLC12A1 SCNN1B SCN2A TAT APP GAA PTAFR ADCY1 HTR2A F9 KCNJ2 ABCC2 IL6 ACOX1 RHO SHBG GP1BA CYP11B2 SLC6A4 CYP2C19 CYP1A2 CRABP1 EGFR SERPINE1 TPO CFTR MMP9 CYSLTR2 PIK3CG MPO PLA2G1B COMT PNP GABRB2 ABL1 NOS3 PRL ENPP1 HCAR2 ATP1A1 TYMP LPL FGFR1 SLC26A4 ARNT SLC12A3 CA2 ACE INSR CD40 KCNE1 TLR8 LEP CYP27B1 DRD3 PAH SRC KCNQ4 VDR GCGR MTHFR KCNE2 TLR7 DBH ACP3 FLT3 PLG SCN5A MAPK10 AGT POMC HTR1A PARP1 CYB5R3 GOT2 HBD HTR3A KCNQ2 ALB KCNQ1 HDC POLB DRD4 ABCC8 FECH FGF1 GABRA1 ESR1 POLG CACNA1H ELANE ALOX12B PNMT HSPA4 MAOA GABRG2 TYR HPRT1 AR RARA HBA2 GGT1 AKT1 TSPO CRABP2 SCN1B PLAT HTR2C SCN1A RYR1

Column: srep36325-s2.xls-table_s1-Unnamed_4
Caption: Supplementary Dataset 1
Genes (153): KCNQ4 SCN5A COX4I1 TBXA2R CFTR PFKP GAA ABCC2 F2 ADCY8 ATP1A3 CYP26A1 MTHFD1 INSR FLT3 PRKCG UGT1A1 CACNA1A ERBB2 CALM1 BCR CREBBP LRP2 CYP2E1 RXRA SLC2A4 NFKB1 ESR2 HTR3A TCIRG1 NT5C1A CYSLTR2 MPO ADCY1 KCNE2 TK1 CACNA1S RYR1 PDE5A NHERF1 CRABP1 RAC1 CYP3A4 GP9 TACR1 POLG RYR2 ATP1A2 SCN2A PRL RHO KCNQ3 PAH ADRB2 CACNA1C TLR3 CDH2 SST TH TLR7 EGFR REN PLAT TYMP NOTCH1 GABRA2 KCNJ2 MTHFR UGT2B15 KCNQ2 SHBG SCN1A ACE F9 AGT LEP ABCC8 SLC12A3 SERPINE1 NR1I3 AKT1 MMP9 EDN1 DBH HTR2A HTR6 HBD PTGS2 HTR2C TNF ITGA2B AGTR1 ALOX12B GABRB2 CLU JAK2 MAN2B1 HPRT1 KCNA5 ACHE SLC12A1 IL6 CA2 STAT3 GABRG2 CACNA1F GNRHR LPL APP TKT AR CYP2C19 UNG DDC POLB FN1 UROD HNMT SLC25A6 F8 KCNE1 TP53 MAOA VDR SREBF1 ADCY2 POMC ESR1 SLC6A4 PPARG GSDME CYP11B2 TPO UBC HTR2B IL1B TYR CACNA1H GAST COMT NOS1 HCAR2 UQCRC2 CALM3 SRC FECH SCN1B HTR1A KCNQ1 KCNJ11 DRD3 ALB FGFR1

Column: srep36325-s2.xls-table_s1-Unnamed_5
Caption: Supplementary Dataset 1
Genes (153): PTGS2 PFKP HBA2 GAA AKT1 DPP4 CHRM2 GABRA1 MPG KCNE2 CACNG1 ABCC2 ABL1 DRD2 PPARA CALM1 TLR7 POLB SCN1B POMC ODC1 DBH EGFR PPARG SLC12A1 APP ALOX12B TLR9 GOT2 LEP CYP2A6 SRC CACNA1D UBC MTHFR ACO2 CACNA1F LPL RXRA CREBBP MCHR1 REN SREBF1 ALAD CYP2C19 OXTR PAH VWF SLC2A4 ACHE KCNA5 HPRT1 SERPINE1 FLT3 CA2 SCN1A CD38 ACE HTR2A CRABP1 KCNJ2 UQCRC2 FGF4 SCN5A SLC6A4 BGLAP RHO INSR KCNH2 MAN2B1 PTAFR CYP27B1 PLAT CPT2 TGFB1 CYP2E1 SHBG VDR GABRG2 JUN MPI PIK3R3 PLAU GNRHR AGT CHRNA4 ITGA2B GGT1 KCNQ1 CFTR ADCY6 PDE5A AR FOS GP9 KCNQ3 TPO TYMP ALB LTB4R CYP2B6 CYSLTR2 SCNN1G DRD4 MAOA SLC12A3 GSDME HTR2C COMT DRD3 HTR6 KCNQ2 RYR2 TNF APOE GMPR2 GABRA2 CYP11B2 SERPINC1 HTR1A MMP9 HSPA8 PRL TP53 CYP3A4 HRAS CACNA1H GLUD1 GOT1 ATP1A1 CYP2C9 MPO SLC25A6 UGT1A1 POLG LRP2 RYR1 STAT3 HSD11B2 CACNA1A IL6 KCNQ4 F5 ESR1 ABCC8 TYR KCNE1 HTR2B FGFR1 JAK2 TSPO SCN4B PTH

Column: srep36325-s2.xls-table_s1-Unnamed_6
Caption: Supplementary Dataset 1
Genes (157): CALM2 HRAS DRD3 ACHE CYSLTR2 GHSR KCNQ3 TLN1 MPO HTR6 INSR CYP2B6 VDR PFKP SCN2B CA2 ESR1 CACNA1A ENPP1 TLR7 ITGA2B UQCRC2 JAK2 HTR3A SCN1B GAA GNRHR CTSS HP KCNQ1 CACNA1G ADRA1D ADA ADCY9 DRD2 RYR1 STAT3 AKT1 SCN3A APP ADCY2 TNF PPARG CACNA1H HTR2B PLAT CCKAR TRAF2 CFTR CACNA1F APOB PTPN6 NCOA2 SCN2A IGFBP1 GABRA2 ALPL ABCC8 PPARA PRKACA AGT TYMP PNMT MMP9 CYP11B1 FGFR1 LCN2 CRP SLC25A6 SRC CRABP1 GLUD1 HPRT1 DBH AR COMT CYP3A4 MAOA CYP2C19 KCNH2 UBC F2 SERPINE1 ERBB2 KCNQ2 BCHE CALM1 ALB IL6 SLC12A3 HBA2 GSDME RARA CREBBP KCNJ2 CACNA1S MAPK1 SLC12A1 PTAFR PTGS1 KCNA5 UGT1A9 CYP11B2 FOS SCN5A KCNQ4 FLT3 NPY LPL GSTM1 ATP1A2 CYP2E1 SCN1A TGFB1 TYR TAT LRP2 TSPO TPO ABCC2 ACE POLB HTR2A EGFR HBD ALOX12B CLCN2 FECH SREBF1 AQP2 HTR2C CCND1 GOT1 CYP3A5 TK2 SLC2A4 POMC NOS3 RHO MTHFR F9 CHRNA4 PRL PAH HTR1A SLC6A4 CACNA2D1 PTH MAOB SHBG CYP27B1 TPMT PTGS2 ADRB1 KLKB1 SIRT1 ALOX5

Column: srep36325-s2.xls-table_s1-Unnamed_7
Caption: Supplementary Dataset 1
Genes (164): FOS CA2 SLC12A3 IGFBP1 EGFR ABCC8 SERPINE1 KCNJ2 CSF3 ADRA1B RAF1 CYP2B6 FECH STAT3 TGFB1 UQCRC2 ITGA2B ATP1A2 ABCC2 FGF1 CYP2D6 GYPA CYP2C19 SLC6A4 KCNE1 KCNA5 DRD3 JAK2 AKT1 HBD ACHE CACNA1I HSP90AA1 CD38 HBA2 SRC ADCY5 UBC SHBG GAA UGT1A9 SCN5A FLT3 PRKCD PFKP MT-CO1 NPY PLG SCN2B CACNA1H CFTR F2R TYMP SCN1A SLC12A1 STAT1 MMP9 TPI1 SCN9A FGFR1 RYR2 KCNQ4 CYP11B2 TH IRS1 KCNH2 CACNA1A F2 GABRA1 ACE KCNQ2 SST POLG IL1A REN GSDME SCN4B HTR2A HPRT1 DDC CACNA1F APOB TP53 PPARG PAH HTR1A CYSLTR2 VDR CRABP1 ALOX12B AGT DRD2 COMT CYP3A5 CACNG1 TYR RET HTR3A MAPK1 LPL CALM2 CYP2E1 LRP2 RHO SLC2A4 CD4 SLC25A6 POMC MAN2B1 SREBF1 RYR1 UGT1A6 F5 ADCY2 F8 NOS3 NFE2L2 NT5C1A RXRA AGTR1 PRL HTR6 GABRG2 KCNQ3 APOC3 CCNA2 FN1 IMPDH2 F9 CALM3 GNRHR MPO CALM1 SCN2A KCNQ1 HTR2B PTGS2 INSR CACNG3 TPO PLAT ALOX5 CYP3A4 ALB DBH NTSR1 TNF ADRB1 MAPK10 KISS1R MAOA ESR1 ADCY1 TLR7 CYP3A43 APP HTR2C SYK AR IL6 MTHFR GP9 GABRA2 CD40

Column: srep36325-s2.xls-table_s1-Unnamed_8
Caption: Supplementary Dataset 1
Genes (160): SLC2A4 INSR PRL TH SLC6A4 COMT AKT1 CYP27B1 HRAS ABCC8 PAH MMP9 F9 HGF CYP2A6 IL6 POMC OXTR CD40 ALPP ADCY4 BLVRB CACNA1F ADCY2 SERPINE1 POLG CALM1 DPP4 DRD3 TYK2 CSK NHERF1 KCNH2 JUN TYR SREBF1 NCOA1 UBC SLC12A3 NOS3 ATP1A2 KCNQ1 POLB EDNRA F2R IRS1 MYC APP HTR1A ITGA2B RHO HBD MPO PTAFR AGTR1 FGFR1 GAA SCN3B CACNA1A SST GRIK1 LRP2 DRD4 CCND1 CALM3 MAOA SLC12A1 MAPK1 KCNQ2 MGMT PLA2G2A HPRT1 CALM2 HTR3A ALB BHMT PNP SELP SCN1A ACE CA2 MCHR1 AR SLC25A6 ALOX12B PTGS2 LPL HTR2B CYP2C19 CACNG8 SHBG SCN2A KCNJ11 SRC ADRA1D RYR1 CYSLTR2 TSPO APOB TNF RYR2 GOT1 HRH2 CXCL8 MTHFR AGT HTR2C PRKCG TPO DBH KCNJ2 CACNA1H ACHE KCNE2 KCNQ3 SCN8A CYP3A43 LDHA ESR1 TLR7 AOC1 GP9 GABRA1 SCNN1A PLAT TYMP CHRNA4 ACLY UGT1A6 CACNA1C PPARG FLT3 ENPP1 KCNA5 FECH FOS CYP3A4 CYP2E1 PFKP VDR IFNG FASN PPARA NPY CTSK HTR2A UQCRC2 KCNQ4 DRD2 CRABP1 LEP SCN5A GSDME HSP90AA1 EGFR GNRHR JAK2 CYP11B2 APOE ABCC2

Column: srep36325-s2.xls-table_s1-Unnamed_9
Caption: Supplementary Dataset 1
Genes (172): AVPR1A KCNQ2 ADCY2 KCNQ4 PTGS2 MTHFR BAD YWHAZ HRAS NCOA1 HTR2B CYSLTR2 ABCC8 GNRHR STS NOS1 GAA GSTM2 UQCRC2 KCNJ2 UGT1A6 LEP SERPINF2 MAOA POMC HGF SLC6A4 MYC GABRG2 COX4I1 PRKCB MPL FECH FLT3 KCNQ1 UBC ANPEP APP AGT KCNQ3 SCN1A CACNA1A CSF2 MMP9 CTSB CCND1 CACNG7 PIK3CG RHO CRABP1 GABRA2 IL1B CYP3A4 SST SCN5A MGMT CYP11B2 CYP2B6 ADRB1 PPARA PLAT KCNAB2 TAT GABRB2 TP53 CXCR2 RYR2 TYR SCN4B AGTR1 F9 TLR7 CACNA1H PLA2G1B GAL PTPN1 POLG PTGS1 HSP90AA1 IMPDH1 ALB JUN PYGM GSDME HTR2A PDE5A DRD3 KCNH2 PAH LRP2 ALOX12B STAT3 TNF CBS SLC2A4 INSR SLC12A3 SHBG DRD4 F2R ABCC2 KCNA5 CACNA1C VDR PRL ADCY7 FOS TH CYP3A5 CA2 CPT2 GUSB MAPK3 ESR1 EGFR APOC3 AR NHERF1 CALM3 SREBF1 CYSLTR1 ACLY SLC6A3 AOC1 TPO RGS2 CYP11B1 LDHA ATP1A2 IL6 TGFB1 SDHB POLB HBA2 MBP AKT1 FGFR1 MAOB ADRA1D DBH HTR1A ACHE CALM1 IL3 RYR1 CACNA1F TYMP IL13 ITGA2B PFKP JAK2 COMT CYP2C19 SLC12A1 LPL PTGIS MAPK1 HTR2C CACNA1G PPARG GP9 GOT2 CYP2E1 SLC25A6 EDN1 MPO HPRT1 ACE SERPINE1 GRIK1 CACNG3 SCN2A

Column: srep36325-s2.xls-table_s1-Unnamed_10
Caption: Supplementary Dataset 1
Genes (174): ALB LEP NPY INSR GSDME XDH TSPO CYP2C8 SCN4B FECH SRC SLC25A6 MYB KCNJ11 EDN1 CYSLTR2 LTA4H CACNA1D FLT3 CYP2E1 CA2 TACR1 PTGS1 KCNJ2 KCNQ4 CACNA1H MT-CO1 SCN3B ACHE SCN5A KCNH2 TLR7 TNF GP9 CD86 CYP3A4 DBH SLC6A4 F9 NCOA2 COMT JUP HBD F2R MAOA CHAT TGFB1 IFNG KCNJ9 HPRT1 CALM2 AR UGT1A1 HCAR2 AGT TPO LTB4R CACNA1F KCNQ3 CALM1 RHO FOS PLAT RYR2 RYR1 POLG DRD3 HTR2A EDNRA ADCY2 FGFR1 MAN2B1 PDE5A KDR CACNA1A PPARA OPRM1 PTAFR HBA2 CD4 SLC12A3 SERPINC1 RGS2 ADRB1 ALPL SLC12A1 STAT3 EGFR SULT2A1 SREBF1 SERPINE1 HTR6 DPP6 CYP2C19 GLUD1 CHRNA4 CD40 CYP11B2 COL1A1 HTR2B CYP27B1 DDC GABRG2 AOC1 TLR4 GABRA1 ENPP1 MMP9 KCNQ1 F2 CPT1A TYMP F3 HRAS CTSG PRKACA CRABP1 LRP2 SCNN1G HTR2C SLC26A4 IL3 CALM3 KCNQ2 KCND3 AGTR1 ESR1 IL6 PPARG NFKB1 JUN SCN2A PRL SCN8A GOT2 ANXA2 NCOA1 ABCC2 CACNA2D4 CYP2C9 ALOX12B TYR CRP P2RY2 HTR1A MINK1 SLC2A4 SCN1A VDR LPL PFKP MPO ACE POMC GAA ATP1A2 CACNG6 REN UBC MAPK3 ITGA2B SCN1B SHBG PTGS2 GNRHR AKT1 RAC2 MT-ND1 JAK2 UQCRC2 MTHFR ABCC8 KCNA5 CACNG8

Column: srep36325-s2.xls-table_s1-Unnamed_11
Caption: Supplementary Dataset 1
Genes (166): SLC2A1 CALM2 APOE KCNQ3 HBD TLR7 CCND1 CACNA1H CYP2C19 FLT1 AKR1A1 NCOA1 PFKP HPRT1 JAK2 IRS1 ABCC8 CACNA1F DRD3 TYMP UGT1A9 PRL HTR1A RYR1 TAT ELANE MTHFR KCNE1 CRABP1 ACE2 VDR HTR2A CA2 TPO MT-ND1 PLAUR DRD4 CYP3A4 CD36 IL6 HTR2B IFNG CYP2A6 CYP2C9 SCN2B SCN4B POMC PDE5A AGT KCNQ2 FLT3 GAL CREBBP APP RYR2 UQCRC2 OPRM1 RHO ABCC2 ENPP1 ADRA1D PTGS1 ITGA2B PENK CALM3 ATP2A1 IL23A MPO GSDME FGFR1 ESR1 KCNJ2 MAPK1 NOS2 KCND3 KCNJ10 PTH SLC2A4 SREBF1 POLB AR CYSLTR2 GRB14 PLG LRP2 LPL SLC12A1 PPARG CACNA1C SERPINE1 KCNQ4 F2R GCGR FECH MCHR1 KCNH2 HTR6 BDNF HGD COMT HCAR2 FOS F2 F9 TNF KCNA5 ALB CHRNA4 HTR2C CYP2E1 ACHE ASS1 MAOA KCNAB2 PARP1 MMP9 DBH UBC NR4A1 CACNG3 MINK1 HSPA4 KCNQ1 CACNA1G INSR POLG PTGS2 ALOX12B EGFR CD37 GOT1 GAA CALM1 ALPP GNRHR CTSB AGTR1 AGTR2 CYP27B1 AKT1 SCN5A SLC25A6 TACR1 CACNG7 TPH1 CYP11B2 CACNA1A SLC6A4 PLAT ACE TP53 IGFBP1 ATP1A2 SCN1A KIT DDC ALDH5A1 REN GP9 HBA2 TYR PPARA SLC12A3 GABRB2 GABRA1 TGFB1

Column: srep36325-s2.xls-table_s1-Unnamed_12
Caption: Supplementary Dataset 1
Genes (182): ENPP1 CA2 UQCRC2 SCN3B DBH KCNA5 CYP3A43 HTR2C CALM3 CACNA1H FGFR1 HTR2B TYK2 KCNH2 UGT1A9 TLR7 TGFA LRP2 ADRA1D ATP2A1 EDN1 SLC12A3 HBA2 HTR6 SCN3A CACNA2D1 GABRG2 HTR2A SERPINE1 SREBF1 ABCC8 ITGA2B KCNQ4 COL4A1 STAT3 SCNN1B JAK2 NQO1 CYP2C8 GLUD1 GSDME SLC25A4 FN1 CYSLTR2 CHRNB2 PTGS2 CACNA1I MT-ND3 CRP SLC18A2 MAPK1 MTHFR GOT1 CYP26A1 VDR GOT2 ADH7 GABRA1 AR PRCP KCNE1 ACHE ALOX12B ACE2 CRABP1 AGTR1 TNF TYMP ACE ADRB1 LEP SLC2A4 KCNE2 CPT1B ATP1A2 PPARA PDE4D CACNA1S CYP1A1 SCN2A AVPR1A ALPL TP53 CACNA2D2 MPO NPY IRS1 PLAT CD4 AKT1 SLC6A2 HPRT1 FECH TCIRG1 PTH ELP1 KCNQ3 COX4I1 SCN5A KCNJ2 SLC6A4 PRL PARP1 BACE1 ITGAM CACNA1F GBA1 IL6 HTR1B JUN HBD INSR CACNA1A ALPP POLG CFTR PTAFR PFKP CACNG1 PAH APOE F9 CYP3A4 IL1B KCNQ2 RYR1 SRC POLB KCNQ1 ICAM1 AGTR2 PTPN12 DRD3 ADCY1 CYP2C19 MAPK3 PTGS1 PPARG APOB MMP9 SHBG FOS GCK SLC25A6 GAA GP9 LPL CALM1 HTR3A TIMP1 TYR MAOA F2 HSPA4 TSPO CYP2E1 COMT AGT F2R CHRNA4 TPO G6PD SCN1A SLC12A1 POMC TLR4 ALDH1A3 TH HTR1A GAST EGFR CYP3A5 SCN1B RHO FLT3 ESR2 ESR1 ABCC2 HCAR2 ALB ANPEP GCGR

Column: srep36325-s2.xls-table_s1-Unnamed_13
Caption: Supplementary Dataset 1
Genes (185): HBD CHRNA4 HTR1B KCNJ2 SLC25A6 GSDME PPARG CXCR1 SLC6A4 IL2 LEP SLC22A6 ENPP1 COMT IL3 REN TNF CACNA1H PTAFR KCNQ3 HTR3A TGFB1 CTSG CACNA2D1 SREBF1 SDHB CFTR POLG ITGB7 PTGS2 CACNA1A MAPK3 CES1 OXTR PYGM GAA PDE5A CYP11A1 ALB HBA2 MCL1 MTHFR EDNRA CALM2 SCN2B RYR1 MAPK8IP1 JAK2 HSPA1A CACNA1F TACR1 IL1B CYSLTR2 HTR2A MYC TUBGCP3 SCN5A POMC SLC2A4 CA2 COL1A1 MAOA CD4 LPL CYP27B1 TP53 SCN2A FLT3 KCNQ2 HTR6 SERPINE1 HRAS KCNH2 IRS2 AGTR2 CHRNB2 RYR2 ADH1B GABRA2 PFKP CSK FECH MPO SCN1A PPARA GGT1 ATP1A2 ACE CD36 DRD3 PTH GLO1 CYP3A43 ABCC8 BCHE HPGDS CRABP1 SLC12A3 CALM1 DPP6 PIK3R3 CLCN2 SLC6A2 F3 ITGA2B AVPR1A CYP2C19 MMP9 GABRA1 POLB GOT1 TYR MT-CO1 HTR2B IL6 DRD2 GAL AGT MAOB HTR1A INSR KCNAB2 SCN4A ABCC2 TYMP CYP3A4 TPH1 PRL PTGS1 PDE4B PLAU UBC UQCRC2 ALOX12B LRP2 KCNQ4 DBH RXRA KCNE2 CCND1 TLR7 ABAT TSPO EDN1 ADCY5 KCNQ1 ADRB2 GUCY2C ACHE NPY AVPR2 TPO ESR1 UGT1A9 KCNE1 AOX1 GP9 THPO FOS VDAC2 IL23A CYP1A2 FYN PLAT MAN2B1 ICAM1 APP AR HTR2C SCN1B NFKB2 GNRHR RHO CREBBP SLC12A1 EGFR AGTR1 AVPR1B AOC1 HPRT1 CYP2B6 CYP2E1 FGFR1 GYPA VDR

Column: srep36325-s2.xls-table_s1-Unnamed_14
Caption: Supplementary Dataset 1
Genes (188): KCNE1 IFNG DRD3 SLC12A3 NTSR1 INSR SRC CACNA1A UGT1A9 CASP3 SCN2A DRD2 MAPK1 GLA SLC6A4 TLR7 GABRG2 RXRA TSPO SHBG TP53 DBH OPRM1 CALM2 SCN3B EDN1 SCN5A SLC25A6 SCN4A F3 F8 AR BCHE TYR HRAS PAH AVPR2 COMT MCHR1 IL1A MAOA KCNH2 PRKACA NPR1 CYP2A6 VDAC2 ATP1A2 SDHB CYP2B6 CCKBR CACNG8 AGTR2 GLUD1 APOH TYK2 SST RHO CACNA2D3 CAT KCNQ2 PTPN1 CXCL8 ITGA2B HPRT1 FLT3 POMC ESR1 ADRB1 SLC6A3 AKT1 GCGR ABCC2 UQCRC2 UGT1A6 HSPA1B RARA AOC1 SERPINE1 GCK HCAR2 KCNQ3 ITGB8 PLAT MTHFR PDE3A SCN1A HTR1A TPO MAN2B1 CPS1 EDNRB CHRNA4 GABRA2 CACNA1F LRP2 CA2 CTSG PTH PPARG TPH1 KCNQ4 ABCC8 PTGS2 GSDME SCN8A F2 ANPEP FFAR1 CYSLTR2 FOS HTR2A LPL KCNA5 GAST ACE SOD1 ALOX12B PTAFR DHFR CD40 TH SLC12A1 PFKP FKBP1B GP9 CTSS VDR CRABP1 CFTR GAA CALM1 KCNJ11 PTGS1 ADD1 AGTR1 PDGFRB AGT GNRHR PRL CACNA1C KCND3 CYP3A4 PPARA FGFR1 CRAT DRD4 JAK2 KCNJ2 EGFR CDH2 USP14 HBD CACNG6 RYR1 LEP HSPA4 CYP2C19 KCNQ1 CYP11B2 FECH SLC2A4 TYMP GAL TNF RYR2 MAPK14 IL6 HMGCR F9 CHRM2 ACHE AKT2 EDNRA CYP2E1 BDNF IRS2 IRS1 GABRA1 HTR2B POLG HTR2C CPT2 FN1 ENPP1 SREBF1 POLB MMP9 MPO

Column: srep36325-s2.xls-table_s1-Unnamed_15
Caption: Supplementary Dataset 1
Genes (193): HPRT1 CYP2E1 CSF2 SLC2A4 CA2 CYP3A7 PTPN1 HTR1B COX4I1 GABRA2 KCNH2 SCN1B EPHX1 SLC2A2 EDN1 LPL HSPA4 SCN2A ADCY1 MAPK3 EGFR MAOA PDE1C GSDME KCNE2 CCL2 HSP90AA1 SOD1 LCK CYP1A2 IL2 IL6 CFTR POLB POLG F9 GABRA1 STAT3 FLT3 ATP1A2 CACNG1 PLAT GRIK1 SHBG DRD5 KCNJ2 PTH RHO MPL IL1A POMC GABRG2 PTGS1 CPB2 AGTR1 FOS DRD3 SLC25A6 CYP3A5 CRP NOS2 LRP1 TYR ACACB TNF FGFR1 KCNQ4 CYP11B1 HRAS PRL DPP6 LPA CYP3A43 CTSG INSR CYSLTR2 HTR2B CYP2D6 RARA IL18 GAA HTR2C SCN3A AGT ADCY8 CALM2 SERPINE1 SCN5A RYR2 KCNQ2 PARP1 SCN1A CTLA4 RXRB CYP2C19 FN1 TSPO SELP AOC1 CACNA1H ENPP1 HSPA1A HTR1A PPARG GPX1 ICAM1 VDR HTR2A RYR1 AR GAST SLC12A1 CACNA1F LRP2 KCND3 GRIN1 ACE ACE2 FECH TUBGCP3 PTAFR CYP27B1 KCNQ1 LEP TYMP ADRB1 CALM3 CACNA1A NRF1 BGLAP PTGS2 PDE5A SLC25A4 TGFB1 HSPA2 TLR7 ALOX12B UNG DRD4 TH GNRHR CYP11B2 CPT2 PPARA KCNQ3 GLUD1 SERPINA6 MPO PDE3A UQCRC2 CACNA1C SREBF1 GP1BA AKT1 MAN2B1 NPY2R ALB COMT GSTM1 TP53 ABCC8 DBH CYP2B6 SCN8A MTHFR JAK2 CRABP1 ESR1 SLC12A3 AKR1A1 ABCC2 PFKP CHRNA4 GABRB2 KCNE1 KCNA5 STAT1 APP SLC6A4 MAPK14 CYP3A4 AKR1B1 SLC26A4 HTR3A MMP9 GAL GP9 ITGA2B TPO ACHE PAH EDNRA CALM1

Column: srep36325-s2.xls-table_s1-Unnamed_16
Caption: Supplementary Dataset 1
Genes (183): TDP2 GP9 PTGS1 CALM3 HTR1B HTR2C KCNQ4 ADRB1 GSDME GNRHR SELP HSPA1A AOC1 ABCC2 HTR2B CYP2C19 OPRK1 KCNQ1 KCNJ2 AK1 CYP3A5 GRIN1 CACNA1H DRD3 PFKP GAA BGLAP PPARG ABCC8 CRP TLR7 MAOA CYP2D6 CCND1 MPO ATP1A2 CA2 HPRT1 SCTR RARA DPP6 KCNAB2 GHR EDNRA CCL2 F2R RET MAPK3 SCN4A SDHB BCHE PTGS2 STAT1 UQCRC2 GABRG2 CYSLTR2 TNF SREBF1 CMA1 FKBP1B HDAC6 CACNA1F ICAM1 PDE5A KCNQ3 LPL COMT RYR2 HSPA1B ACE2 MTHFR ACHE HSPA2 KCNE2 FECH FGFR1 POLB SCN3A KCNMA1 SLC6A4 DBH ADRA1D CPT2 SLC2A4 VDAC2 TYMP RYR1 CYP1A2 AR SERPINE1 ACO2 CHRNB2 JUN TACR1 ANPEP GLA RHO AGTR1 DDC CHRNA4 PRL SCN1A VDR PPARA ENPP1 KCNQ2 SCN5A TPO FLT3 GOT2 HDAC1 GLUD1 TP53 APOH LEP MT-ND3 UGT2B15 NR1I2 SHBG PIK3CG ACP3 GSTM1 SLC12A1 ITGA2B AGT LRP2 TSPO PRDX4 IL6 MCHR1 CYP2E1 KCNH2 CYP3A43 SERPINC1 MMP9 F9 CACNA1S ALB ATP12A CETP CAT HTR1A SCN8A SRC CACNA1G ALOX12B CRABP1 EGFR KCNA5 AKT1 CYP3A4 KCND3 CALM2 KCNE1 CSF2 DRD2 SLC25A6 INSR POMC ACE GABRA1 CACNA1A RXRA HSPA6 SLC12A3 SCN1B VWF NTSR1 PTAFR CYP2C8 ADRB2 HTR3A PLAT HTR2A JAK2 CFTR S1PR1 CACNA1C TYR ESR1 IGFBP1 NOS3 POLG

Column: srep36325-s2.xls-table_s1-Unnamed_17
Caption: Supplementary Dataset 1
Genes (185): MTHFR PGR ADRB1 POMC ACO2 PYGM IRS1 ALPL TNF CYP2C19 CHRNA4 CYP1A2 ADH1A BCHE PLAT FGFR1 CACNA1F KCNQ3 HRAS OPRM1 DRD4 KCNJ2 MAPK1 PLA2G1B SLC2A2 ANG ATP4A KCNQ1 TBXA2R SCN2B COMT UQCRC2 ITGA2B LYZ PTGS1 ESR1 MMP2 PTAFR NOS1 TPO FKBP1A SST FECH INSR KCNE1 IL6 CRABP1 CFTR NCOA2 SCN8A CALM3 CACNA1A ABCC2 HMGCR MIF COL4A1 MMP9 AGTR1 SLC25A6 VDR KCNJ5 RHO IDE CD4 KCNA5 CYP3A4 CACNA1H SCN1B GAA CYP2A6 ADD1 FKBP1B CA2 SCN1A ESR2 AOC1 CCN2 PLK1 NCOA1 SCN5A HTR2B CCKAR PRL ALB BCR AKR1A1 F9 RXRA SHBG SERPINC1 TYR LEP MAPK3 ABCC8 CRP ACP3 PIK3CG HTR2C PDE5A ACE KCNMA1 VWF RARA HTR1A SLC6A4 AR IL23A HTR3A HSPA1B ANXA2 SCN4A PPARG CCND1 ATP1A2 HPRT1 CACNA1C MAPK14 RYR2 PTGS2 EDNRA SLC12A1 HSPA5 CYSLTR2 GABRA1 ADA F2 LRP2 GSDME EGFR P2RY2 PFKP GNRHR PLG TTR DBH MTHFD1 DGAT2 DPP6 ALOX12B CALM2 CCL2 SLC26A4 ENPP1 TLR7 SLC12A3 MAOA FLT3 CCR5 GCGR SCN3A GLUD1 HTR2A JUN ACHE HSPA4 MPO PTH CYP2B6 SERPINE1 MAN2B1 PPARA TSPO RYR1 POLB CYP2E1 HCAR2 GP9 ADCY1 PARP1 POLG IL1B KCNH2 JAK2 APP CSF2 KCNE2 KCNQ2 SMPDL3A SREBF1 GAST LPL TYMP SLC2A4 KCNQ4 DRD3

Column: srep36325-s2.xls-table_s1-Unnamed_18
Caption: Supplementary Dataset 1
Genes (185): CPT2 SCN3A ALOX12B GABRA2 MAN2B1 NQO1 CACNG7 ACHE PTGS2 PRDX2 SREBF1 CACNA1F KCNQ2 ABCC8 HTR2A TNF HSPA1A PENK PARP1 CHRNA4 KCNE1 CCN2 CA2 FGFR1 ALB SLC25A6 CTSB ERBB3 PPARG GPI ACE SDHB EDNRB F2 LRP2 PLAT PAH ALPP CACNA1A MPO F3 CD36 OXTR ADCY6 BGLAP ENPP1 KCNH2 SLC2A4 ATP1A2 UQCRC2 MMP9 EGFR OPRM1 POLB RYR1 MTHFR DBH SLC12A3 HPRT1 ASS1 HMGCR GAA CPS1 LRP1 KCNJ2 CCR5 HTR2B SCN3B DRD3 CLCN2 KCNQ4 RHO RYR2 CCND1 KCNA5 SLC6A4 STAT3 AKT1 PDE3A ANPEP ITGA2B LEP POLG TLR7 KCNE2 AURKA PRL DPP6 HSD11B2 FOS CHRNB2 HTR3A PPARA NCOA2 PTH AOC1 CFTR GAST SCN1B ESR1 KCNQ3 SCN1A IGFBP1 PFKP CRABP1 SCN9A AGTR1 NOS3 TACR3 ADIPOQ FLT3 GRIN1 BMP2 TSPO TPO CACNA1H MINK1 GABRA1 CYP2D6 DRD5 CXCL8 KCNJ11 ABCC2 SERPINE1 PTPN1 JAK2 HTR1A SCN8A TP53 CYP2E1 SLC6A3 F9 STAT1 FECH POMC GLUD1 MAPK3 TYR SOD1 CYP2C19 KCNQ1 ITGAV CYSLTR2 RGS2 MT-ND1 HBA2 CREBBP ACLY HTR2C CYP3A43 CYP3A4 VDR INSR SLC12A2 IL2 COMT CRP AR LPL STAT6 SCN5A SCN2A SHBG CYP3A7 SLC12A1 MAOB CALM3 PTAFR PTGS1 UBC HSPA5 ADCY1 GNRHR CCNA2 PDE5A PRKCG TAT GSDME NFE2L2 MAPK14 CYP27B1 IL6 GP9 ADRB1 TYMP

Column: srep36325-s2.xls-table_s1-Unnamed_19
Caption: Supplementary Dataset 1
Genes (189): CALM3 CHRNA4 SLC2A4 KCNJ2 CYP27B1 JUN PRL ACLY FYN RYR1 TLR7 MTTP GOT2 POMC PTGS2 TPO SLC25A6 CYP2E1 LRP1 PTH HTR2B COMT NOS3 MAN2B1 SULT2A1 F9 IL4 OPRM1 KCNH2 ADRB1 CACNA1F PAH CYP2C19 LRP2 TYR CHRM2 KCND3 GSDME ADORA1 MAOA F2R SDHB SLC12A1 SLC25A4 SCN2A IL6 CCNA2 SERPINE1 MCHR1 KCNQ2 MT-ATP6 NOTCH1 GP9 AKR1A1 SCN1B F7 ALPL HTR2A HCAR2 HGD CACNA1A RAC1 HTR1A IL1B PPARG JAK2 HTR2C TYMP FLT3 PTGS1 SNCA GAA SCN5A NOS2 SLC12A3 ADCY1 VDR CAT ATP12A ABCC8 DBH CCR7 TH AGTR1 TNF AR UBC CALM1 CYP2A6 AKT2 CDK9 PDE5A COX4I1 HPRT1 SREBF1 CYP1A2 CFTR KCNQ1 EPOR MTHFR MINK1 RHO ATP1A2 THRA ERBB2 CALM2 EPHX1 VWF KCNQ4 ATP2A1 KCNQ3 ALB SCN8A SCN3B IL2 ALOX12B TP53 AOC1 ANPEP ITGA2B ESR1 NR1H2 CA2 CD40 ACHE INSR CMA1 POLB CYP2D6 GABRA1 F2 PRCP SLC6A4 CRABP1 MPO CYSLTR2 ICAM1 MAPK3 IL13 SHBG SELE GNRHR DRD3 BCAP31 SCN4A EGFR TBXA2R KCNA5 UQCRC2 HSPA1B ABCC2 CRP SCN1A GGT7 PTAFR KCNE1 FECH CXCR4 GRIN1 HSPA6 FGF1 HRAS POLG PFKP MT-CO1 BCHE ANGPTL4 CYP3A4 LPL MAPK1 TGFB1 CHRM1 DNMT1 PLAT PPARA ADH7 AKT1 ACE KCNE2 CLCN2 KLB APP CBS CYP2B6 CACNG8 ADM2 FGFR1 ALPP CCKBR

Column: srep36325-s2.xls-table_s1-Unnamed_20
Caption: Supplementary Dataset 1
Genes (192): TLR7 SCN11A GSTM1 JAK2 HTR6 ALOX12B MTHFR SLC22A6 RBP4 AKT1 ALPL GLUD1 PPARA DPP6 ADCY1 SLC12A3 KCNE2 F9 REN CALM2 ALPP VDR CYP11B2 UQCRC2 PTAFR LRP2 CACNA1S ITGAM KCNH2 ABCC8 KCNE1 DBH CDH2 PTGFR MMP9 CACNA1A CA2 TACR2 ATP4A CYP2D6 SCN5A SCN3A ADRB1 ACE SCN8A CHRNA4 CRABP1 KCNJ2 TBXA2R SERPINE1 CYP1A2 CYP2B6 CACNA1F F2 FECH PTH HMGCR MAPK3 STAT1 ITGA2B CALM1 PLAT KCNQ4 KCNQ3 NRP1 CACNA1H SHBG ATP1A2 FLT3 GAA CYP3A4 KCNQ2 HTR2B RYR1 SLC25A6 EDN1 SERPIND1 TUBGCP3 CD4 SRC EGFR HTR1A GNRHR DRD3 LEP AGTR1 TSPO MCHR1 KCNJ3 GRIN1 CYSLTR2 PRL KCNA5 PFKP CCKAR TNF AR EPO CREBBP BDNF IRS1 SLC5A2 SOD1 SREBF1 ACHE POLB SLC6A4 CHRNA2 HGF TYR CHRM2 SLC12A1 MPL CYP2C19 HTR2A KCND3 TPO SCN2A NR1H2 OPRM1 TYMP ADCY9 HSPA5 MAN2B1 POLG ADORA1 CALM3 LPL DDC HTR2C NTSR1 ELN IRS2 IL6 GP9 PLA2G1B TTR ATN1 IL1A UGT1A6 TGFB1 CMA1 PTGS2 AK1 CCR5 PARP1 MAPK1 KCNAB2 POMC NOS3 GABRA1 HTR3A ABCC2 SCN1A COMT GRIK1 HRAS MINK1 NOS2 ERBB2 SLC2A4 RGS2 MPO FGFR1 CHAT PAH AKR1A1 KCNQ1 RYR2 JUN CXCR4 SCN2B GMPR2 HBD GSDME HBA2 ADCY2 PPARG HPRT1 ESR1 CACNA2D1 APOE PRKCG INSR GSTM2 PTGS1 CCNA2 CSF2RA RHO AOC1 HCAR2 CYP2E1

Column: srep36325-s2.xls-table_s1-Unnamed_21
Caption: Supplementary Dataset 1
Genes (186): PPARA CD38 CYP2D6 ATP1A2 JUN CACNA1A COX4I1 LEP FGF1 SDHB F9 GAA FGFR1 CALM3 VDR ALPP IL6 CA2 HSPA6 PLA2G1B LPL CD4 FECH TSPO MMP9 ACAT1 SLC25A6 HPRT1 HTR2A PRL SST PLAT KCNJ2 ADRA1D APOC3 EPHX2 KCNE1 CMA1 CRP KCNQ3 MT-ND3 DDC BCHE GLUD1 CSF2 HBA2 CYSLTR2 HTR1A EPO SLC2A4 KCNQ4 CFTR KCNQ1 CHRNB2 MAN2B1 ACE GRIN1 TACR1 EDNRB AR DRD2 PARP1 CCR2 MAOB NOS2 ESR1 AQP2 SCN4B HCAR2 IFNG SCN7A CACNA1H MAPK3 GCGR CACNA1D USP14 POMC KCNE2 SCN2B CACNA1F DRD3 GABRG2 KCNH2 SERPINE1 MTHFR TIMP1 SCN5A ADCY1 F2 KCNA5 TNF GABRA2 GNRHR HSPA4 PNLIP HGF HTR3A ALPL FOS ANPEP HTR2B SCN2A RYR1 ACHE CHRM3 HTR2C PAH ABCC2 TDP2 CBR3 LRP2 PTAFR PDE5A LYZ ABCC8 PFKP SLC6A4 CALM2 P2RY2 POLG CCND1 ALB TPO JAK2 TYMP OXTR IGFBP1 THBD CRABP1 CYP2C19 POLB NPY APOB UGT2B15 ENPP1 MPO INSR CYP2E1 FLT3 DBH SHBG TYR GABRA1 GRB14 CYP3A4 SREBF1 MT-ATP6 PTGS2 TPI1 UBC ALOX12B GLA CASP3 KCNJ10 AGT ITGA2B SLC12A1 KCNQ2 OPRM1 PTGS1 GP9 RAC1 REN SCNN1A COMT GSDME PPARG ADRB1 ADCY8 MINK1 UQCRC2 ADCY7 AGTR1 NR1H2 MC4R SLC12A3 MAOA RYR2 SCN1A RHO HBD EGFR CTF1 AOC1 TLR7 ADCY5

Column: srep36325-s2.xls-table_s1-Unnamed_22
Caption: Supplementary Dataset 1
Genes (199): HEXA MPO ACHE TYK2 CACNA1S TSPO EGFR CTF1 PRL AR ADRA2A HPRT1 COX4I1 GABRG2 CNR1 CACNA1F SLC5A1 SST FECH TNFSF13B CALM3 CACNG1 KCND3 GCGR SRC HRAS SCN3A GOT2 PLAT CYSLTR2 CALM2 GAST GSDME ADCY6 ACE PTGS2 GSK3B GABRA1 CYP2E1 LPL MLNR FGFR1 CCR5 ALPP GABRA2 AGT SLC12A1 HTR2A POMC PPARG NOS3 KCNJ11 GP9 DRD3 VDR CYP2C19 CACNA1H CFTR HTR2B KCNE2 GLA GUSB DIO1 MAN2B1 CYP3A4 SCN10A KCNQ4 CREBBP TAT TPO JAK2 GGT1 CRABP1 PDE5A GNRHR F7 SCN4A INSR SERPINE1 BCHE ALOX12B POLB CASP3 SCN2B F5 NOS1 PPARD CYP1A2 AOC1 DBH CYP2B6 KCNH2 DRD2 ITGA5 AGTR1 GRM1 ITGA2B KCNQ2 F9 PPARA PTGS1 COMT CHRNA4 GLUD1 TNF MAOA STAT1 RHO SLC25A6 MAPK3 SCN4B APOB PRKCG CSF2 KCNJ9 POLG CACNA1A PFKP SLC18A2 AKT2 CD19 SLC2A4 EDNRB ALB F8 KCNQ1 PTAFR PNMT AK1 TYMP CD86 SLC12A3 ABCC2 CALM1 AKR1A1 HTR3A LRP2 CA2 CYP2D6 CSF3 PAH MTOR KCNE1 DPP6 ATP1A2 TLR7 MTHFR NOS2 HMGCR SDHB RPS6KB1 SCN2A CYP27B1 NCOA1 SCN5A AKT1 GAA MCHR1 APOE HTR2C KCNA5 ADH1B IL6 ABCC8 TDP2 UQCRC2 MMP9 LPA ATN1 FLT3 TYR MC2R MIF PTGFR ESR1 CYP3A7 ENPP1 HCAR2 MYC UMOD CCND1 CHRM3 RXRA PLAU HSPA2 SCN1A CACNA1C SLC6A4 ADRB1 RYR2 MT-ATP6 KCNJ2 SREBF1 RYR1 KCNQ3 SCN9A HTR1A SELE SHBG

Column: srep36325-s2.xls-table_s1-Unnamed_23
Caption: Supplementary Dataset 1
Genes (188): KCNE2 CYP2B6 ENPP1 UQCRC2 CXCL8 NOS3 ABAT KCNJ11 SCN3B TGFB1 SRC PTAFR SLC12A1 APOE TLN1 DBH GLUD1 KCNQ1 KCNQ3 AR JAK2 POLB DRD3 SULT2A1 MAOA MAPK3 ALDH5A1 CHRM2 GLP1R ITGA2B HMGCR ABCC8 EDNRA NTSR1 HTR2A HTR1A VDR CXCR3 FKBP1A HTR3A ATP1A2 CACNA1A CHRNA4 GRPR PDE5A KCNA5 GABRA1 NR4A1 CA2 POLG PGR COMT TYMP MAN2B1 CCND1 PTGS2 CYP2C19 CYP1A1 RYR2 SLC6A4 SCN1A INSR AQP2 CYP2E1 MTHFR POMC EGFR SELP PLCB1 ACHE SREBF1 OXTR KCNQ2 HTR4 GRIA1 F9 ESR1 SLC12A3 KCND3 PLA2G2A TLR7 PPARG YWHAZ LPL KCNJ2 GLA SERPINE1 UBC IL17A KCNQ4 ALPP PARP1 SLC25A6 NGFR PRKACA M6PR MPO CAT MAOB AOC1 CALM2 GABRA2 TLR4 F8 SLC2A4 ADCY1 SCNN1G MMP1 SELE HTR2C TNFSF13B TGFA HTR2B PRL TPO CACNA1F CYP3A4 PLAT LRP2 KCNJ10 KCNE1 PLG ACO2 GP9 SHBG FGFR1 AKT2 NR3C1 HCAR2 RHO ANPEP PTGS1 ADIPOQ BCHE CFTR MTOR APOB TSPO TGM2 GRIN1 SCN5A FECH GSDME DPP6 CACNA1S RYR1 G6PD CYP1A2 TDP2 TNF TP53 FLT3 CRABP1 IL17RA SCN2A KCNH2 GAA ALPL TYR AGTR1 PPARD IGFBP1 ABCC2 CPS1 TH HTR6 SST ANGPTL3 IL6 ALOX12B ALB MAPK1 UMOD CYP3A5 HPRT1 ADRB1 PFKP JAK1 CYSLTR2 F2 ADRA2A ADCY9 HBA2 TACR1 PPARA HBD SCN1B HGF

Column: srep36325-s2.xls-table_s1-Unnamed_24
Caption: Supplementary Dataset 1
Genes (197): F5 CD276 SLC2A4 KCNQ3 HTR6 GPX1 INSR PTGS1 VWF CD36 JAK1 PTGS2 ITGAM CYP2E1 CACNA1A SLC25A6 KLK2 JUN TLR7 DBH IRS2 BCHE SCN2A TPO MINK1 FECH CRP KCNMA1 ADRA1D CCKAR CRABP1 PLAT ABAT AQP2 ACE2 PPARA NCOA1 TTR YWHAZ ATP1A2 IRS1 CYSLTR2 FN1 DRD5 HTR2C NR4A1 PRL GRIN1 RYR1 AOC1 SDHB MPG ACHE ADCY1 KCNE1 ABCC2 CALM3 SCN4A ESR1 MPO GCGR CCR2 POLB SLC5A1 HRAS HTR3A KCNAB2 AGT RGS2 CA2 CYP11B2 SLC12A3 IL6 BMI1 LRP2 POMC HSPA4 TNF GAA CHRNA4 ALPL SLC6A4 GLUD1 KCNQ2 KCNJ2 PPARG CYP1A2 HSPA1A TYMP CCR5 HEXA MTOR RYR2 TLR4 HCAR2 MAOA CYP3A4 RHO KCNQ1 VDR SLC12A1 ADA F9 MCHR1 MTHFR PFKP CCKBR GRIK1 SCN2B ALOX12B KCNH2 ABCC8 OPRM1 AKR1A1 ADRB1 UQCRC2 SCNN1A COMT ITPA TDP2 PRKCB FKBP1B GABRG2 AKR1B1 ACE CYP2C8 HMOX1 HBD EGFR TP53 BCL2L1 CALM1 KCNE2 AR HPRT1 GP9 SRC CYP2D6 ITGA2B KCNA5 SHBG MAN2B1 THPO DRD2 CACNA2D1 BCR DRD3 JAK2 NR3C1 CYP2C19 NR1H2 GSDME TGFB1 AGTR2 GNRHR IFNG HTR1A HMGCR HGF SREBF1 FLT3 NOS3 LPL HRH2 MAPK3 ALB SCN1A MMP9 HIF1A CACNA1H APOB ADCY8 CSF2 CFTR GABRA1 SCN5A ALDH1A3 PDE5A POLG KCNQ4 TYR CYP3A5 PTAFR CACNA1F MT-ND1 SERPINE1 KCNJ5 STAT3 FGFR1 AGTR1 HTR2A CDH2 PLA2G2A HGD PLK1 ATP2A1 HTR2B

Column: srep36325-s2.xls-table_s1-Unnamed_25
Caption: Supplementary Dataset 1
Genes (188): ALOX5AP SCNN1B ALOX12B DPYD ACE ACO2 GABRG2 PLCB1 MYC CACNA1H TLR7 KCNE2 CSF2 SCN5A TSPO CA2 PTGS1 CTSD RYR1 JAK2 GPX1 CPT2 ABAT MPO PTGS2 SLC10A2 KCNA5 UBC TPO SLC25A6 KCNJ2 CACNA1A F9 HTR2A FASN OXTR TNF STS LPL IRS1 MAN2B1 ACHE AVPR1B ALB FECH EGFR GOT1 DBH CYP1A2 TYR IMPA1 GGT1 CYP26A1 CYP27B1 GRIK1 FLT3 DRD3 ITGA2B GNRHR KCNQ2 ATP1A2 CFTR MAOA PDE4D AKR1B1 KCNQ1 NR1H2 AR CD40 CYSLTR2 SLC12A3 PLAT PPARG DPP6 SCN9A CALM1 MAPK1 MTHFR CYP2D6 HTR2C ADCY4 DRD5 DRD2 ADRA1D FOS HTR1A MTOR SLC2A4 CYP2E1 POLB EPO AQP2 CCL2 HCAR2 SCN2A JUN ABCC2 HSPA1B KCNJ11 NPR1 ABCC8 ADRB1 NAGLU MTDH HTR2B GSDME SLC12A1 ANGPT2 ESR1 PRL GAA F3 PTGER2 REN ADCY1 SCN4A KCNAB2 CHRNA4 KCNQ4 ABCB11 CRP RYR2 OPRM1 ALPL CACNA1F PIM1 HRH3 MAPK3 FGFR1 PPARA IL6 TBXA2R PFKP CYP2B6 HTR3A GLUD1 SERPINE1 TYMP GP9 TDP2 POLG PDE5A MCHR1 SELP MBP PTAFR HPRT1 INSR GABRA1 COMT PTPN6 KCNH2 SLC6A4 CYP3A4 HSPA4 VDR NOTCH1 KCNQ3 KCNE1 F10 CACNA1I PTH IL1B UQCRC2 SLC6A2 BCHE ALOX5 ITGAM NTSR1 CRABP1 AOC1 SREBF1 CCKAR ITGA4 ABL1 PROC RHO NCOA2 IL2 MMP9 CYP2C19 AGTR1 SERPINC1 MPG LRP2 POMC SCN1A ALPP

Column: srep36325-s2.xls-table_s1-Unnamed_26
Caption: Supplementary Dataset 1
Genes (189): CYP2C19 BCHE PDE5A TSPO IL10 HSPA2 CCKBR ABCC2 GP9 ALOX5 GLUD1 CYP2A6 TLR7 AR AKT1 CLCN2 PLAU FGFR1 MMP9 PIM1 SLC25A4 HBEGF RYR1 EDNRB INSR HTR1A ALPL ABCC8 TH F2R LRP10 SLC2A4 MAPK1 KCNE2 SDHB HTR6 AQP2 HDAC4 ADCY1 HPRT1 PPARG GRIK1 KCNJ2 CYP3A5 MPO EGFR BCKDHA PTGS2 MAOA LEP PTAFR IRS1 OPRD1 DDC HSPA4 NCOA2 TPMT DRD2 CACNA1H KCNE1 PIK3R3 FECH PIK3CG SCN1A CD38 PRL GABRG2 ADCY2 BCR VDR PTGS1 GABRA2 JUN CYP2B6 CYP2E1 GOT2 LRP2 LPL HCAR2 ANPEP ADCY7 MTHFR F7 TDP2 AOC1 MAOB KCNQ4 COMT PPARA TGFB1 AURKA SLC12A1 KCNQ1 CHRNA4 TNF SERPINE1 TP53 MAN2B1 CA2 GABRA1 ITGA2B FASN F9 AGTR1 UQCRC2 VAMP2 ADRA1B MGMT DRD3 ATP1A2 RBP4 KCNQ2 TXN SLC6A4 TPO TYMP YWHAZ PFKP IL3 BMP2 KCNQ3 ADRA2A POLB CYP3A4 F2 PLAT APOH ALOX12B KCNA5 SHBG CACNA1S DBH MT-ATP6 PTGDR OXTR EPO APOB RHO DGAT2 MAPK8 ATP2A1 SLC25A6 GUCY2C ACACB F10 FOS CALM2 SCN10A KCNJ5 FLT3 CALM1 MAPK3 KCNH2 SREBF1 STAT3 HTR3A HTR2B ACE POLG CYP2D6 CACNA2D4 JAK2 ADRB1 ADRA1D ACHE SLC12A3 HTR2C GPX1 IL6 SCN5A GSDME UBC CHAT HTR2A TYR GNRHR CRABP1 CD4 HSPA1A SELP CYP1A2 CYSLTR2 GAA VDAC2 POMC PAH ESR1 CACNA1F ACE2

Column: srep36325-s2.xls-table_s1-Unnamed_27
Caption: Supplementary Dataset 1
Genes (190): CACNA2D2 AGTR1 SREBF1 ADCY9 TLR7 ABCB1 CFTR FGF1 CASP3 MAOA EPHX1 MGMT KCNMA1 CHRM1 PLAT BHMT PLG ALDH1A3 ALOX12B HTR2A HTR2B CYP1A2 GOT1 PAH GABRA2 PIK3R3 HTR3A POMC POLG PPARG NOS3 TP53 KCNJ10 PDE5A KCNJ11 HSPA1B GAA F5 CCKAR FOS GLUD1 SCN4B MPO GSDME CYSLTR2 KCNH2 ADIPOQ SHBG CACNA1F COMT VDR DHFR RHO CYP2C19 TDP2 SLC2A4 KCNQ4 TPO OPRM1 ADCY2 CD4 CPT2 PGR ADRB1 F9 NRP1 CALM3 CYP2D6 SIRT1 AR HPRT1 MAPK8 PLAU SLC6A3 SOD1 MAN2A1 DPP6 GABRA1 BCHE AOC1 KCNA5 SLC6A4 SCN2A NR3C1 APP ATP1A2 CYP11B2 MTHFR SYK PTPN12 DRD3 PFKP MYC MAPK3 G6PD ABCC2 TSPO RYR2 CACNA1A PLA2G1B FLT3 INSR FN1 KCNE2 KCNQ2 LRP2 HIF1A SLC12A3 PTGS1 IL6 CCR5 SLC12A1 ADCY1 SST KCNJ2 ESR1 ITGA2B SCN5A TYR SCN3B GABRG2 MAN2B1 POLB ABCC8 HCAR2 LEP SCN1A CYP3A43 CYP2E1 GP9 CYP3A4 CHRNA4 SELP KCNQ1 EGFR UQCRC2 HSPA1A PTGS2 SNCA TYMP AKT3 ALB DDIT4 KCNE1 SERPINE1 CA2 CRYAA GABRB2 MMP9 ADCY6 CHRM4 PRL PPARA PTAFR NTSR1 AGT GRIN1 HTR1A FECH MAPK1 CASP1 SDHB SLC25A6 AQP2 CACNA2D1 HMGCR AKR1A1 RYR1 APOE COL1A1 PLCB1 CYP27B1 ACHE KCNQ3 DRD2 HSP90AA1 HTR2C P2RY2 HTR6 LPL DBH TNF STAT1 JAK2 CRABP1 FGFR1 AKT1 TGFB1 NOTCH1 RGS2
